Paper: PMC3669787
Source: Rummagene, which extracts columns of genes from supplementary tables. Genes are given as human symbols even where the study used another organism, and not in the table's order.

Column: 97320630009349S1.pdf-0-Abbreviation; 97320630009349.pdf-10-Abbreviation
Caption: information regarding the organisms including NCBI sequence id, habitat, relevance etc., is listed in **Table 1**  Data 1
Genes (6): ERMAP, MAP3K14, QPCT, SET, TFF2, PODXL2
